Source: Rummagene, which extracts columns of genes from supplementary tables. Genes are given as human symbols even where the study used another organism, and not in the table's order.

Genes (185): A2M ADAMTS13 ALB ANGPT2 ANXA5 APOH ARG1 C1QA C1QC C1R C1S C2 C3 C4BPA C5 C6 C7 C8A C8G C9 CCL1 CCL2 CCL3 CCL5 CD14 CD177 CD33 CD36 CD40LG CD44 CD46 CD47 CD55 CD59 CD63 CD86 CD93 CFB CFD CFH CFI CLU CP CPB1 CPB2 CR1 CR2 CRP CSF2 CSF3 CTRB2 CXCL10 CXCL12 CXCL6 CXCL8 CXCL9 ELANE ENO2 F10 F11 F13A1 F13B F2 F3 F5 F7 F8 F9 FABP3 FBL FCGR1A FGA FGB FGG FLT1 FN1 FST FTH1 FTL GFAP GP1BA GP1BB GP5 GP6 H1-10 H1-2 H2AZ1 HLA-DRB3 HMGB1 HP HPSE HPX ICAM1 IFNG IL10 IL11 IL12A IL17A IL17F IL1A IL1B IL2 IL21 IL22 IL23A IL24 IL25 IL27 IL31 IL32 IL4 IL5 IL6 IL7 IL9 ITGA2B ITGAM ITGB2 KLKB1 KNG1 LAMP1 LBP LDHA LDHB LTF MAPT MBL2 MPO MYBPC3 NEFH NEFL NPPB PAFAH1B2 PAFAH1B3 PAFAH2 PDGFA PDGFB PDGFC PDGFD PECAM1 PF4 PF4V1 PLA2G7 PLAT PLAU PLAUR PLEK PLG PPBP PROC PROS1 PRSS1 PRSS2 PRSS3 S100A9 SAA1 SAA2 SDC3 SELE SELL SELP SERPINA1 SERPINA3 SERPINA5 SERPINB1 SERPINC1 SERPINE1 SERPINF2 SERPING1 SRGN TBXAS1 TF TFPI TFPI2 TLR10 TLR2 TLR3 TLR4 TLR5 TNF TNNI3 TNNT2 UCHL1 VTN VWF
Column: mmc2.xlsx-Sheet1-Unnamed_1

Paper: PMC11970397
